Paper: PMC11926909
Source: Rummagene, which extracts columns of genes from supplementary tables. Genes are given as human symbols even where the study used another organism, and not in the table's order.

Column: KAUO_4_2474796.nxml-Table_1-Gene
Genes (20): TUBA4A, C9orf72, FIG4, PFN1, VAPB, TARDBP, FUS, UBQLN2, TBK1, GRN, TMEM106B, CHMP2B, SIGMAR1, CCNF, OPTN, DCTN1, SPG11, KIF5A, SOD1, ALS2
